Gene lists read by software from the paper's tables and supplementary files (Rummagene). Names were converted to human gene symbols, whatever the organism studied; row order is not kept.

Genes (5): CD8A, CD274, IFNA1, CD4, IL2
Column: ejh-65-3-3203.nxml--Immune_component
Caption: molecule’s positivity rate in the event group / event absent group is shown in **Table 2**  Immune checkpoint molecule’s positivity rate in the event group vs event absent groupCD4CD8PD-1PD-L1IL-2IFN

Paper: PMC8273625
